Paper: PMC13700495
Gene lists read by software from the paper's tables and supplementary files (Rummagene). Names were converted to human gene symbols, whatever the organism studied; row order is not kept.

Column: 13148_2026_2219_MOESM1_ESM.docx-14-Gene; 13148_2026_2219_MOESM1_ESM.docx-16-Lactate-related_gene
Genes (7): GATD1 HIF1A LDHB LDHD MTCH2 PARK7 PER2

Column: 13148_2026_2219_MOESM1_ESM.docx-15-Gene; 13148_2026_2219_MOESM1_ESM.docx-16-Aging-related_gene
Genes (20): CDKN1A ERCC6 FGF21 FOXO4 IGF1R IL7 LMNB1 MDM2 NFE2L2 PARP1 PPARGC1A PRKDC SERPINE1 SIRT1 SQSTM1 TERF1 TERF2 TGFB1 TP53 XPA
